Gene lists read by software from the paper's tables and supplementary files (Rummagene). Names were converted to human gene symbols, whatever the organism studied; row order is not kept.

Genes (7): B2M CD8A KRT7 CD274 CD276 VTCN1 PDCD1LG2
Column: oncotarget-10-6152.nxml--Primary_antibody
Caption: staining for B2M, B7-H3, B7-H4, CD8, CK7, CK20, MAGE-A, MHC-I, NY-ESO-1, PD-L1, and PD-L2 (**Table 2**)  Antibodies used for immunohistochemistryB2MB7-H3B7-H4CD8CK7CK20MAGE-AMHC-INY-ESO-1PD-L1PD-L2

Paper: PMC6817453
